Paper: PMC2072939
Gene lists read by software from the paper's tables and supplementary files (Rummagene). Names were converted to human gene symbols, whatever the organism studied; row order is not kept.

Column: 1477-5956-5-16-S2.xls-Feuil1-Unnamed_3
Caption: was performed using the iTRAQ technology which infer relative protein abundance from MS analysis [1**2**]  Additional file 2Statistically significant differential expression ratios that meet the 90% confidence criteria. Listing of differentially expressed proteins between TOV-81D and TOV-112D cell lines taken into consideration for this study  Click here for file
Genes (75): KHSRP, LMNA, TAGLN, CSRP1, TMPO, P4HA2, HSPE1, AHNAK, ANXA1, MYL6, PLEC, FSCN1, SRRM2, SERPINH1, CNN3, SPTBN1, LRP1, RCC1, HMGA2, ITGA5, FLNA, RRBP1, P4HB, NONO, PLOD2, H2BC13, ANXA2, SERPINE1, PFAS, TPM1, H1-2, IGF2BP3, MVP, FN1, KRT18, H3C14, HPRT1, PYGL, ACTN1, DPYSL3, ANXA6, RALY, MYH9, TAGLN2, COL1A1, TIMM8A, IGF2BP1, EEF1A2, RBMX, NUCLEOLIN, TLN1, LRPPRC, MSN, NOLC1, KHDRBS1, STOML2, THBS1, ACTN4, ISYNA1, TNC, ALDH1A1, MRC2, ALDH1A3, FUBP1, TUFM, CSTF2, HNRNPF, RCN1, COL3A1, FLNB, ADAR, CKAP4, ICAM1, FLNC, PRKDC

Column: 1477-5956-5-16.nxml--Gene
Caption: was performed using the iTRAQ technology which infer relative protein abundance from MS analysis [**1**]  iTRAQ analysis of differentially expressed proteins between human epithelial ovarian cancer cell lines TOV-112D and TOV-81D†IGF2BP1HMGA2ALDH1A1COL3A1EEF1A2TIMM8ATMPOLRPPRCISYNA1IGF2BP3NOLC1HPRT1ANXA1RALYMVPANXA2FLNBFLNATHBS1ACTN4DPYSL3KRT18ITGA5FSCN1TNCP4HA2PLOD2TAGLN2TAGLNICAM1TPM1SERPINE1FN1ALDH1A3CSRP1COL1A1FLNC
Genes (37): ICAM1, FLNC, HPRT1, FN1, ALDH1A3, SERPINE1, FLNB, ANXA1, ALDH1A1, LRPPRC, TAGLN2, MVP, DPYSL3, IGF2BP3, TAGLN, COL1A1, PLOD2, TNC, FSCN1, TPM1, RALY, THBS1, ITGA5, CSRP1, EEF1A2, IGF2BP1, TIMM8A, FLNA, ANXA2, HMGA2, ISYNA1, TMPO, NOLC1, KRT18, P4HA2, ACTN4, COL3A1
